Paper: PMC12254380
Gene lists read by software from the paper's tables and supplementary files (Rummagene). Names were converted to human gene symbols, whatever the organism studied; row order is not kept.

Column: 44321_2025_256_MOESM1_ESM.pdf-8-Unnamed_0
Genes (8): FTH1, GAPDH, GCLC, GCLM, GGT1, HMOX1, SLC7A11, SOD1
